Paper: PMC5858560
Source: Rummagene, which extracts columns of genes from supplementary tables. Genes are given as human symbols even where the study used another organism, and not in the table's order.

Column: v1.xml-Table_1-Unnamed_2
Genes (20): PIM2, BRAF, PLK3, CDKL2, DMPK, ERBB2, AKT3, ZHX2, AKT2, PIK3CG, GSK3B, PLK1, ROCK2, ABL1, PIK3CA, GSK3A, ERBB4, ABL2, PDPK1, PIM1
